Gene lists read by software from the paper's tables and supplementary files (Rummagene). Names were converted to human gene symbols, whatever the organism studied; row order is not kept.

Genes (8): RET, ROS1, PIK3CA, ERBB2, ALK, RAF1, BRCA1, BRCA2
Column: mmc1.docx-1-Gene_MSI_status

Paper: PMC12836698
